Source: Rummagene, which extracts columns of genes from supplementary tables. Genes are given as human symbols even where the study used another organism, and not in the table's order.

Genes (61): ACTA2, ACTN4, ACVR2A, AP5S1, BAX, CD8B, CDKL1, CHRNA5, CPM, CXCR5, CYP27C1, DCTN2, DLK2, EMP1, ERLIN2, FBXL12, FCGR3A, FGR, FZD3, GSN, GZMK, HAGH, ICA1, IGLL5, IL16, ITPRIPL2, LRRC56, LTB4R, MCM8, ME2, NANOS1, NLN, ORC6, PASK, PFAS, PLS3, QNG1, RAD23B, SERPINA1, SLC35D4, SLC39A1, SMCR8, ST3GAL2, SYNCRIP, TCF7, TRIM27, TRIM68, TULP4, WWTR1, ZBTB10, ZFP82, ZMYM3, ZNF429, ZNF543, ZNF549, ZNF585B, ZNF652, ZNF70, ZNF74, ZNF813, ZSCAN22
Column: Table_1.xlsx-ST_3-Supplementary_Table_3_Genes_and_centroids_of_Treg_and_Tfr_used_to_calculate_TFRscore
Caption: exons and library size. Information about datasets used in this study was summarized in **Supplementary Table 1**  Click here for additional data file

Paper: PMC9551659
